Paper: PMC7567808
Source: Rummagene, which extracts columns of genes from supplementary tables. Genes are given as human symbols even where the study used another organism, and not in the table's order.

Column: 41467_2020_18954_MOESM4_ESM.xlsx-Supplementary_Fig_6-Supplementary_Fig_6a
Genes (11): CCL2 CXCL12 IL1RN MIF IL18 CXCL10 CCL1 ICAM1 CXCL1 CCL5 IL13
